Paper: PMC7083196
Gene lists read by software from the paper's tables and supplementary files (Rummagene). Names were converted to human gene symbols, whatever the organism studied; row order is not kept.

Column: v1.xml-Table_1-PID
Genes (34): TBK1 TYK2 CTPS1 TICAM1 CXCR4 CD40LG TRAF3 MCM4 MAGT1 IRF3 IL2RB IRF8 DOCK8 IKBKG TLR3 CD27 UNC93B1 IFNGR1 STAT5B ORAI1 DBR1 CARMIL2 ITK DOCK2 TNFRSF4 CD70 STIM1 GINS1 XIAP ICOS CORO1A WAS IFNGR2 IL12RB1
